Source: Rummagene, which extracts columns of genes from supplementary tables. Genes are given as human symbols even where the study used another organism, and not in the table's order.

Genes (12): ANP32A CAB39 CHAF1B DGCR6 ELAC1 HOXD3 NDRG1 RBFOX2 SLCO2A1 SPRY4 U2AF2 WASHC4
Column: v1.xml-Table_2-Gene_DMR

Genes (12): BARHL2 CTBP2 ELAC1 FGFRL1 FOXI2 IFT140 NDRG1 PLEKHO1 PPP6R1 SLCO2A1 TTC8 VWCE
Column: v1.xml-Table_3-Gene_DMR

Paper: PMC13704200
